Paper: PMC12828294
Gene lists read by software from the paper's tables and supplementary files (Rummagene). Names were converted to human gene symbols, whatever the organism studied; row order is not kept.

Column: MNFR-70-e70338-s001.xlsx-Sheet1-Unnamed_3
Genes (642): ABCB1, ABCC1, ABCG2, ABL1, ACACB, ACE, ACE2, ACER2, ACHE, ACLY, ACP1, ADAMTS5, ADCYAP1R1, ADH1A, ADH1B, ADH1C, ADH7, ADORA1, ADORA2A, ADORA2B, ADORA3, ADRA1A, ADRA1B, ADRA1D, ADRA2A, ADRA2B, ADRA2C, ADRB1, ADRB2, AHR, AKR1B1, AKR1B10, AKR1C1, AKR1C3, AKR1C4, AKT1, ALDH1A2, ALDH1B1, ALDH2, ALK, ALOX12, ALOX15, ALOX5, ALOX5AP, AMPD1, AMPD2, AMPD3, AMY1A, ANPEP, ANTXR2, AOC1, APEX1, APP, AR, ARG1, ARG2, AURKA, AURKB, AVPR1A, BACE1, BACE2, BBOX1, BCAT2, BCHE, BCL2A1, BHMT, BHMT2, BRAF, BRD4, BTK, CA1, CA12, CA13, CA14, CA2, CA3, CA4, CA5A, CA5B, CA6, CA7, CA9, CACNA1B, CACNA2D1, CALM1, CAPNS1, CASP1, CASP3, CBR1, CBS, CCKBR, CCNT1, CCR5, CD38, CDC25A, CDC25B, CDC25C, CDC7, CDK1, CDK2, CDK4, CDK6, CELA1, CERT1, CES1, CES2, CETP, CHEK1, CHEK2, CHRM1, CHRM5, CHRNA2, CHRNA7, CISD1, CLK4, CMA1, CNR1, CNR2, CPA1, CPA3, CPB1, CPT1B, CPT2, CREB1, CREBBP, CSF1R, CSNK2A1, CSNK2A2, CTSA, CTSB, CTSC, CTSD, CTSG, CTSK, CTSL, CTSS, CXCL12, CXCL8, CXCR2, CYP11B1, CYP11B2, CYP17A1, CYP19A1, CYP1A1, CYP1A2, CYP1B1, CYP26A1, CYP26B1, CYP3A4, CYP4F2, CYSLTR1, DAGLA, DDAH1, DGAT1, DHCR7, DHFR, DLG4, DNM1, DNPEP, DPEP1, DPP4, DRD1, DRD2, DRD3, DRD4, DRD5, DUSP3, DYRK1A, DYRK1B, EBP, ECE1, EDNRA, EGFR, EGLN1, ELANE, ELAVL3, ELOVL6, ENPEP, ENPP2, EP300, EPAS1, EPHB3, EPHB4, EPHX1, EPHX2, ERAP1, ERBB2, ERN1, ESR1, ESR2, ESRRA, ESRRB, F10, F2, F3, FAAH, FABP1, FABP3, FABP4, FABP5, FAP, FDFT1, FDPS, FFAR1, FFAR4, FGFR1, FGR, FKBP1A, FLT1, FLT3, FLT4, FOLH1, FOS, FUT7, G6PD, GABRA1, GABRA5, GABRR1, GALR3, GBA1, GCG, GCGR, GCLC, GFPT1, GGPS1, GIPR, GLO1, GLP1R, GLRA1, GNAI1, GNAI3, GNAO1, GPR174, GPR18, GPR183, GPR34, GPR35, GPR55, GPR84, GPR88, GRB2, GRIA1, GRIA2, GRIA3, GRIA4, GRIK1, GRIK2, GRIK3, GRIK5, GRK6, GRM1, GRM2, GRM3, GRM4, GRM5, GRM6, GRM7, GRM8, GSK3A, GSK3B, GSR, GSTA1, GSTK1, GSTM1, GSTP1, HCAR3, HCK, HCRTR1, HCRTR2, HDAC6, HDAC8, HLA-A, HLCS, HMBS, HMGCR, HNF4A, HRH1, HRH2, HSD11B1, HSD11B2, HSD17B1, HSD17B2, HSD17B3, HSP90AA1, HSP90B1, HTR1A, HTR1B, HTR1D, HTR2A, HTR2B, HTR2C, HTR5A, HTR6, HTR7, ICAM1, IDH1, IDO1, IGF1R, IGFBP1, IGFBP2, IGFBP3, IGFBP4, IGFBP5, IGFBP6, IKBKB, IKBKG, IL2, IMPDH1, INSR, ITGAV, ITK, JAK1, JAK2, JAK3, JUN, KAT2B, KAT5, KCNA3, KCNA5, KCND3, KCNH2, KCNN1, KCNN2, KCNN3, KCNN4, KDM2A, KDM3A, KDM4C, KDM4E, KDM5A, KDM5C, KDR, KEAP1, KIF11, KIF20B, KISS1R, KLF5, KLK7, KMO, KYNU, LAP3, LARS1, LCK, LIPC, LIPG, LPAR1, LPAR2, LPAR3, LPAR4, LPAR5, LPAR6, LRRK2, LTA4H, LTB4R, LYN, MAOA, MAOB, MAP2K3, MAP3K14, MAP3K8, MAP4K4, MAPK10, MAPK14, MAPK8, MAPKAPK2, MAPT, MCL1, MDM2, MET, METAP1, METAP2, MGAM, MGLL, MIF, MME, MMP1, MMP12, MMP13, MMP15, MMP2, MMP26, MMP3, MMP8, MMP9, MPO, MTNR1A, MTNR1B, MTOR, MYOC, NAAA, NAALAD2, NCOA3, NEK2, NFE2L2, NFKB1, NFKBIA, NLRP3, NOD1, NOD2, NOS1, NOS2, NOS3, NOTUM, NOX4, NPC1L1, NPEPPS, NPY5R, NQO1, NQO2, NR0B2, NR1H2, NR1H3, NR1H4, NR1I2, NR1I3, NR3C1, NR3C2, NTRK3, NUAK1, OAT, ODC1, OGT, OPRD1, OPRM1, OTC, OXER1, P2RX7, P2RY10, P4HB, PAFAH1B2, PAM, PAOX, PARP1, PARP2, PARP3, PARP4, PBK, PCSK6, PDCD4, PDE10A, PDE1A, PDE1B, PDE3A, PDE3B, PDE4A, PDE4B, PDE4D, PDE5A, PDE7A, PDE8B, PDE9A, PDF, PDGFRA, PDGFRB, PFKFB3, PGA5, PGD, PGR, PI4KB, PIK3CA, PIK3CB, PIK3CD, PIK3CG, PIM1, PIM2, PIM3, PLA2G10, PLA2G2A, PLA2G2C, PLA2G4A, PLA2G4B, PLA2G5, PLA2G7, PLAT, PLAU, PLCG2, PLG, PLK1, POLA1, POLB, POLH, POLK, PON1, PPARA, PPARD, PPARG, PPM1A, PREP, PRKCA, PRKCD, PRKCE, PRKDC, PRKX, PRSS1, PSMB5, PTAFR, PTGDR, PTGDR2, PTGER1, PTGER2, PTGER3, PTGER4, PTGES, PTGFR, PTGIR, PTGS1, PTGS2, PTK2, PTPN1, PTPN13, PTPN2, PTPN6, PTPRA, PTPRC, PTPRCAP, PTPRS, PYGL, QDPR, RAD52, RARA, RARB, RARG, RBBP9, RBP4, RELA, RET, RHOA, RNPEP, ROCK2, RORA, ROS1, RPS6KA5, RPS6KB1, RXRA, RXRB, RXRG, S1PR1, S1PR2, S1PR3, S1PR4, S1PR5, SAE1, SCD, SCN5A, SCN9A, SCP2, SELE, SELL, SELP, SENP7, SERPINA6, SHBG, SHH, SIGMAR1, SIRT2, SIRT5, SLC10A2, SLC15A1, SLC15A2, SLC16A1, SLC16A3, SLC18A2, SLC1A1, SLC1A2, SLC1A3, SLC22A12, SLC22A2, SLC22A3, SLC22A6, SLC22A8, SLC25A20, SLC29A1, SLC37A4, SLC47A1, SLC5A1, SLC6A11, SLC6A12, SLC6A13, SLC6A2, SLC6A3, SLC6A4, SLC7A5, SLCO2A1, SLCO4C1, SMPD2, SNCA, SPHK1, SPHK2, SPTLC2, SQLE, SRC, SRD5A1, SRD5A2, SSTR5, STAT3, STS, SYK, TAAR1, TACR1, TAS2R31, TBXA2R, TBXAS1, TDP2, TEK, TERT, TGFBR1, TGM2, TH, THRA, THRB, TLR2, TLR4, TLR8, TLR9, TNF, TNFRSF1A, TNKS, TNKS2, TOP2A, TP53, TPMT, TRPA1, TRPM2, TRPM5, TRPV1, TSPO, TTL, TTR, TUBB, TUBB1, TUBB3, TYK2, TYMP, TYMS, TYR, UGT2B7, UNG, VCAM1, VCP, VEGFA, XDH, XPO1

Column: MNFR-70-e70338-s002.xlsx-Sheet4-Unnamed_3
Genes (586): ABCB1, ABCC1, ABCC2, ABCG2, ABL1, ABRAXAS1, ACKR3, ACVR2A, ADAR, ADGRA2, AFDN, AGO2, AIP, AKT1, AKT2, ALK, AMER1, ANO9, ANTXR1, AOPEP, APC, AR, ARAF, ARHGEF12, ARID1A, ARID1B, ARID2, ARRB1, ATF1, ATG5, ATG9B, ATM, ATP1A1, ATP2B3, ATR, ATRX, AURKA, AXIN1, AXIN2, B2M, B9D2, BAP1, BARD1, BAX, BCAR1, BCL10, BCL2, BCL2L1, BCL3, BCL6, BCL9, BCL9L, BCOR, BCORL1, BIRC5, BLACAT1, BLM, BMP2, BMP4, BMPR1A, BOP1, BRAF, BRCA1, BRCA2, BRD4, BRF1, BRIP1, BTRC, BUB1, BUB1B, BUB3, C11orf65, C2orf68, CACNA1D, CACUL1, CARD11, CASP10, CASP3, CASP8, CASP9, CCND1, CCND2, CD248, CD274, CD44, CD79A, CD82, CD9, CDC42, CDC73, CDCP1, CDH1, CDK2, CDK4, CDKN1A, CDKN1B, CDKN2A, CDKN2B, CDKN3, CDX2, CEACAM5, CFLAR, CHCHD6, CHD4, CHD7, CHEK1, CHEK2, CIC, CIITA, CLDN1, CLTC, COL2A1, CRACD, CREB5, CREBBP, CSNK1A1, CTAG1B, CTCF, CTLA4, CTNNA1, CTNNB1, CXCL10, CXCL12, CXCL8, CXCR4, CYP17A1, CYP19A1, CYP1A1, CYP24A1, CYP2A6, DCAF4L2, DCC, DDR2, DDX46, DDX5, DHFR, DICER1, DIP2B, DLC1, DLEC1, DMD, DNMT1, DNMT3A, DOCK3, DOCK4, DPYD, DUSP10, E2F1, E2F4, EGF, EGFR, EGLN1, EIF3H, ELAC2, ELOVL5, ENC1, EP300, EPAS1, EPCAM, EPDR1, EPHA2, EPHB1, EPHB2, EPHB3, ERBB2, ERBB3, ERBB4, ERCC1, ERCC2, ERCC3, ERCC4, ERCC5, ERCC6, ESR1, ESR2, ETV6, EXO1, EZH2, FANCA, FANCC, FANCD2, FANCE, FANCG, FANCI, FANCM, FAS, FASLG, FAT1, FAT4, FBP2, FBXO11, FBXW7, FGFR1, FGFR2, FGFR3, FGFR4, FH, FHIP2B, FHIT, FLCN, FLT1, FLT3, FLT4, FOCAD, FOXL1, FRK, FSTL5, FUBP1, FZD3, GALNT12, GATA3, GNAS, GPATCH1, GREM1, GRIN2A, GSK3B, GSTM1, GSTP1, GSTT1, HAO1, HAVCR2, HDAC2, HIF1A, HMMR, HNF1A, HNF1B, HOXB13, HOXD11, HRAS, IDH1, IDH2, IFNG, IGF1, IGF1R, IGF2, IGFBP3, IHH, IL10, IL16, IL17A, IL1B, IL1RN, IL2, IL6, INS-IGF2, IQANK1, IRF1, IRS4, ITGB1, JAK2, JAK3, JUN, KAT6A, KCNB2, KDM5A, KDM5C, KDR, KIT, KLF6, KLK3, KMT2C, KMT2D, KNL1, KRAS, KRT19, KRT20, LACTB2, LAMA5, LAMB4, LATS1, LATS2, LEMD1, LRATD1, LRIG1, LRRC56, LRRFIP2, LZTR1, MACC1, MACROH2A1, MAF, MAP2K1, MAP2K2, MAP3K11, MAPK1, MAPK11, MAPK3, MAX, MBD4, MCC, MDM2, MEN1, MET, MFAP3L, MGAT4A, MGMT, MGST1, MKI67, MLH1, MLH3, MMP1, MMP2, MMP7, MMP9, MN1, MPRIP, MRE11, MSH2, MSH3, MSH6, MSR1, MT-CO1, MT-CYB, MT-ND1, MTHFD1, MTHFR, MTOR, MUC1, MUC12, MUC16, MUC2, MUTYH, MYC, MYH9, MYNN, MYO1B, MYOD1, NABP1, NAF1, NAT1, NAT2, NBN, NCOA2, NCOR1, NCOR2, NF1, NF2, NFATC2, NFE2L2, NFKB1, NFKB2, NFKBIZ, NKX2-1, NLRX1, NOS1, NOTCH1, NOTCH2, NQO1, NQO2, NRAS, NRG1, NTHL1, NTRK1, NXN, ODC1, OGG1, OLIG2, PALB2, PALLD, PARP1, PCBP1, PCM1, PDCD4, PDGFRA, PDGFRB, PDGFRL, PER1, PGF, PGR, PHB1, PHOX2B, PIK3C2G, PIK3CA, PIK3CG, PIK3R1, PITX1, PKHD1, PLA2G2A, PLAU, PLCB1, PLEKHG6, PLXDC2, PMS1, PMS2, PNKD, POLD1, POLD3, POLE, POLQ, POT1, POU2AF3, POU5F1B, PPARD, PPARG, PPM1D, PPP2R1A, PPP2R1B, PRDM2, PREX1, PREX2, PRF1, PRKAR1A, PRKN, PRR15, PTCH1, PTCHD4, PTEN, PTGDR, PTGES, PTGS1, PTGS2, PTK6, PTP4A3, PTPN11, PTPN12, PTPN13, PTPN14, PTPN3, PTPRF, PTPRG, PTPRJ, PTPRK, PTTG1, RAC1, RAD50, RAD51, RAD51C, RAD51D, RAD54B, RAD54L, RAF1, RASSF1, RB1, RB1CC1, RBFOX1, RBM10, RECK, RECQL, RECQL4, REG4, RET, REV3L, RHO, RHOA, RHPN2, RINT1, RMI1, RNASEL, RNF26, RNF43, ROCK1, ROS1, RPL22, RPL27A, RPL5, RPRM, RPS10, RPS12, RPS20, RPS21, RPS3, RPS6, RPS8, RSPO2, RUNX1, S100A11, SALL4, SCG5, SCN11A, SDHA, SDHAF2, SDHB, SDHC, SDHD, SF3B1, SFN, SFRP1, SFRP4, SGK2, SH2B3, SHC1, SHROOM2, SKP2, SLC22A3, SLC25A26, SLC2A1, SLC67A1, SLC68A1, SLC71A2, SLC9A9, SLCO2A1, SMAD2, SMAD3, SMAD4, SMAD7, SMARCA4, SMARCB1, SMARCE1, SMO, SMYD3, SNAI1, SOD2, SOS1, SOX2, SOX5, SOX9, SPEN, SPSB2, SRC, ST7, STAT1, STAT3, STING1, STK11, SUFU, SYK, SYMPK, TBX3, TCERG1, TCF7, TCF7L2, TEK, TERT, TET1, TET2, TFDP1, TFEB, TGFB1, TGFBR1, TGFBR2, TIMMDC1, TINCR, TLR2, TLR4, TMBIM1, TMEFF2, TMEM238L, TMEM8B, TMEM9, TNF, TNFRSF10B, TNFRSF1A, TNFSF10, TOE1, TOP1, TP53, TP53I11, TP53I3, TP73, TRIM33, TRPV6, TRRAP, TSC1, TSC2, TTLL3, TUG1, TWIST1, TYMP, TYMS, UGT1A1, UHRF1, USP6, VDR, VEGFA, VEGFC, VHL, VTI1A, WNT10A, WNT4, WNT6, WRN, WT1, WWOX, XPA, XPC, XPO1, XRCC1, XRCC2, XRCC3, XRRA1, YAP1, ZDHHC2, ZEB1, ZEB2, ZFHX3, ZKSCAN3, ZMIZ1
